Paper: PMC12695120
Source: Rummagene, which extracts columns of genes from supplementary tables. Genes are given as human symbols even where the study used another organism, and not in the table's order.

Column: gdz-2025-0005-0001-549541.nxml-Table_1-Gene_symbol; Supplementary_material-Suppl.1-s1.docx-0-Supplementary_Table_S1_nCounter_probe_sequences_for_literature-derived_gene_set
Genes (58): INHBA, LCN2, THBD, FGFBP2, ACTB, ACTA2, TBX21, CDH6, MRC1, TNF, CDH13, PALMD, VIM, CXCL11, TEK, GATA3, IFNG, CDH5, CLEC7A, VWF, KRT8, MYBL1, ACTA1, OSMR, PLAT, ITGB6, RPS6, ACKR1, MMP12, KRT18, GNLY, TRIB1, KLF4, IL4, SELE, RHOJ, SH2D1B, ROBO4, SERPINH1, CD34, PSMB10, CX3CR1, CAV1, MEGF11, RPS6KB1, VCAN, CD74, SOX7, NNMT, HPRT1, SYNPO, MALL, KLRF1, ARG1, GAPDH, PECAM1, LDHA, PLA1A
